Paper: PMC7452054
Source: Rummagene, which extracts columns of genes from supplementary tables. Genes are given as human symbols even where the study used another organism, and not in the table's order.

Column: mmc1.docx-0-Human_homologs
Caption: Multimedia component 1
Genes (32): CYP2C8, MYOZ3, MEP1B, CRP, MYCBP, GOLT1B, ZC3H12A, FTMT, SYCE3, CABP4, PTGR1, SRSF10, SAA1, CRY2, GIP, PER2, KYAT3, DHRS2, ALAS1, MFAP4, CBLN3, MAL2, SERPINH1, CCDC3, UGT1A5, CRISPLD2, WDR76, COXFA4L3, SPINK4, SERPINA9, SELENOF, CP

Column: mmc1.docx-1-Unnamed_2
Caption: Multimedia component 1
Genes (43): ABHD4, MCM2, CPOX, TGM2, UGDH, CHAF1B, HTATIP2, OTOS, CYP2C9, PCYT1B, GFUS, PROC, SLC22A8, SELENBP1, MPPED2, TRDN, KRT15, LONRF1, XPC, PPP1R27, GSTO1, CUZD1, TG, TALDO1, CYB561A3, LRIT1, GATM, CYP2C18, LEAP2, REG1A, PRDX1, CMBL, CES1, CCDC125, GSTP1, C3, AIFM1, DNM2, PRSS48, ETHE1, CRYGD, LRAT, LYG2

Column: mmc1.docx-2-SLC13A1
Caption: Multimedia component 1
Genes (41): CARTPT, GCLC, FTH1, FOXD1, RPE65, PGD, MANSC4, ZSWIM8, GRK7, KHSRP, TXNRD3, LAMB2, TMPRSS13, ABL1, PLEKHF1, SCX, MGST1, RERG, PMEL, MCM5, PAN3, SI, FAM162A, SSBP3, CBR3, DNMT1, GSR, TGM2, ZAN, NSD2, SOD3, KEAP1, RBP3, SLC26A3, DHDH, NPC2, OLFM3, CBLN3, APOA4, MCM4, AQP11

Column: mmc1.docx-3-Unnamed_2
Caption: Multimedia component 1
Genes (19): KLF16, ACOT7, DHRS13, ACP5, ANKRD46, FTMT, NAPG, CYP2J2, PGLYRP2, SERPINB6, PPM1J, CYP2C8, SLC7A9, MCM3, AIFM2, HELLS, ABR, SLC35E2B, ABCC2

Column: mmc1.docx-4-TNXB
Caption: Multimedia component 1
Genes (21): MCM6, APOB, TXN, HSPA4, TSPO, COL14A1, SLC35B4, MT2A, GPX1, ABCB4, B4GALT1, PTGDS, BCO1, MDH1, PON2, HNRNPAB, GSTO1, CYP2J2, SLC6A19, MGST3, CELA1

Column: mmc1.docx-5-Unnamed_2
Caption: Multimedia component 1
Genes (19): PPM1B, RFPL3, ABCA1, SCARB1, HNRNPU, NFE2L1, LRRC58, HEBP1, NUP153, GPX5, HNRNPA3, NR2E3, SELENOO, CRYGB, SLC1A4, ATP2A2, MFAP5, FTMT, HOXD9

Column: mmc1.docx-6-Unnamed_2
Caption: Multimedia component 1
Genes (15): HSP90AA1, DHRS11, DHRS4, SLC16A3, SQOR, MYH4, TRIB2, RSRP1, ADO, ABCC12, HGD, SLC38A2, TKTL2, FLNC, HAGH

Column: mmc1.docx-7-CIAPIN1
Caption: Multimedia component 1
Genes (16): ABCG2, COL1A1, CRELD1, HCFC1, SLC30A10, PPIP5K1, TCN1, CYP2A7, ME1, PGP, TRPM4, HPD, UCP2, SLC22A14, XPO1, ABCA5

Column: mmc1.docx-8-Unnamed_2
Caption: Multimedia component 1
Genes (22): PI4KB, DYRK1A, FA2H, GLTP, RDH10, AKT2, POLR2A, TMEM41A, ATP13A5, UGT1A10, FUCA2, GGT1, BBOX1, SLC15A1, GSK3B, RDH5, STIP1, EMC1, TMX2, LBR, SUSD3, RBM14

Column: mmc1.docx-9-BHLHA9
Caption: Multimedia component 1
Genes (13): NAALAD2, DOCK9, NDRG1, CNN3, PTGES3L, LONP1, LMNB1, DNAJA4, TLN1, ALPI, HSP90AA1, DHRS13, GMPS

Column: mmc1.docx-10-ARHGAP5
Caption: Multimedia component 1
Genes (16): GCLM, TBC1D5, RDH12, ARF5, SCRIB, SEC14L4, SLC20A1, NR1D1, TNPO1, SULT1C4, VPS37B, LARP4, ASXL1, ATP2B3, COL11A2, SRPK1

Column: mmc1.docx-11-Unnamed_2
Caption: Multimedia component 1
Genes (26): MAGI1, ZNF687, OCM, CTNND1, SH3BP5, RNF111, NLK, SLC1A2, VAT1, VCAN, GRP, TCF7L2, CERK, INSM1, COL6A2, MPEG1, HNRNPA3, CAMK2B, ZFAND2B, NRAS, NRXN2, KRT17, CCDC43, HIF1A, PC, PEX5

Column: mmc1.docx-12-Unnamed_2
Caption: Multimedia component 1
Genes (29): PTK7, HEBP2, CLCN3, HAP1, SPPL3, CANT1, NMRK1, MAT1A, PPP2R2D, HNRNPU, IQSEC1, PPARG, MAPK6, EPN2, ARID2, XPO1, DPYSL3, NPC1, COL15A1, RAB1A, PTPN13, CAMK2G, PPP1R10, RAPGEF2, DAAM1, SEMA3F, COL18A1, GDAP2, CHD9

Column: mmc1.docx-13-Unnamed_2
Caption: Multimedia component 1
Genes (24): SAP130, RCN3, EPN1, FBXO11, SPNS1, LCTL, AKTIP, SLC6A16, BAZ2B, MS4A3, PUM1, GNB1, TJP1, SHMT2, SCP2, FLOT2, DPYSL2, ANK2, SLC25A48, SLC39A4, NRXN1, UGT3A1, CYP3A4, KDELR2

Column: mmc1.docx-14-CRY1
Caption: Multimedia component 1
Genes (30): SP3, TMEM120B, SLAIN2, KANK1, SIN3A, ILRUN, ARPP19, COL4A4, PLS3, SCAMP4, SERBP1, MIEN1, NCOA2, CTCF, MARK3, COL4A1, ADK, ZSWIM5, SLC35E3, PHF20, SEC14L6, PER3, LRRN1, RNF145, FAM120C, SULT1C2, PRRC2C, CLSTN3, CIC, SLC25A33

Column: mmc1.docx-15-Unnamed_2
Caption: Multimedia component 1
Genes (28): G6PD, DNAJA1, TSC22D3, ARHGEF9, SRM, VIT, CASC3, EIF4G2, ESRRG, FGFR2, PLEKHA6, RUSC1, MEIS2, GALC, NR1D2, AOC2, SRP68, PRRC2A, C1orf115, SLC6A1, ZNF423, LRRC58, CRYGC, CDC42, PDE6C, ASAP1, KIAA1549L, ACTN3

Column: mmc1.docx-16-RCOR1
Caption: Multimedia component 1
Genes (34): SLC26A5, GOLIM4, PTPRF, TPMT, CDH17, PC, RDH13, NT5C1A, NUP98, AQP6, SLCO4A1, MEX3B, SEPTIN6, TRIP12, COL17A1, ACACA, PAPSS2, CTSC, SNX18, SNX10, MYH9, POU5F2, NFIL3, SLC1A3, DACH2, APPBP2, NCOA3, KIRREL2, GNB5, UBE2H, CAPN2, COL5A1, MAFA, ATP6V0B

Column: mmc1.docx-17-Unnamed_2
Caption: Multimedia component 1
Genes (43): GRN, NELL2, SLC6A19, AMPH, AHCYL2, WIPI2, HIGD1A, CACNG2, SLC20A1, PIK3R1, ZNRF1, PER1, ADIPOR1, ATOSA, SVIL, GMPR2, QDPR, ZFR2, YAP1, HOXC8, KRT222, PAK2, DHTKD1, PRSS35, HNRNPH3, NSUN2, MFN2, TM9SF4, SNX1, SV2A, PIR, CNTFR, HNRNPU, GOT1, RDH12, ZFAND5, ANKRD33, FITM2, MMP14, RGMA, MTSS1, COLQ, LYSET

Column: mmc1.docx-18-Unnamed_2
Caption: Multimedia component 1
Genes (37): COBLL1, ENSA, TMCO1, MYH11, NPDC1, EPDR1, MYOM1, ITPK1, BAZ2A, DPEP1, TMEM229B, PLCD1, ACSL4, TCF12, MCAM, CPE, TGM1, CYBRD1, PPFIA3, HSPBP1, OGDH, MUC5B, SLC39A10, KAT6A, CREB3L3, BRD7, TGOLN2, METTL9, APLP1, MYO1C, ABCA12, ACVR1B, HNRNPUL1, POU3F3, SNAP91, RERE, ARF1

Column: mmc1.docx-19-Unnamed_2
Caption: Multimedia component 1
Genes (37): COL12A1, CDC42EP4, TRIM3, SP4, MELTF, TMEM182, PNP, NCAM1, AGO4, CIPC, ARID1A, MAP3K5, STRN3, BCOR, FAH, COL6A1, TOB1, CIART, MAF, CD151, CYP7A1, ACOT8, INPPL1, PDE4D, ABCA1, BCL2L1, ANOS1, GABRB2, SUSD6, SLC16A9, SLC23A1, PWP2, GSS, ADAM10, SLC32A1, RARB, PMPCA

Column: mmc1.docx-20-AGXT2
Caption: Multimedia component 1
Genes (41): RTN2, SPRYD7, DUSP4, AQP3, STK10, SUCLG2, SHISA7, XIAP, GIMAP4, STARD7, ALG3, CREB3L2, GJB7, ELAVL3, DPYSL5, TNFRSF1A, CALU, MAFF, PPP3CA, CHL1, FOXD3, CAMK1G, CLDN15, RNF214, THBS1, RHCG, LAMP2, MSX2, FABP5, TCP11L2, APC, PARP3, MZT2B, CRY2, KLF8, KIF1B, TFAP4, KLHL42, DSP, PCDH17, ULK2

Column: mmc1.docx-21-ELF1
Caption: Multimedia component 1
Genes (49): BSCL2, ITPK1, SLC7A2, ENPP7, TXNIP, CYFIP2, LRRC18, MTR, ARHGEF1, EMD, PDE6G, SH2B1, SULF2, PLD1, SLC4A10, C5orf15, ZNF526, ACHE, AFTPH, SLC7A3, RAD21, PPRC1, STK40, FBN3, TANGO2, ATP1B4, OPN5, MARCHF7, GNA13, SEC23B, CNOT6, C3, DYRK2, AK3, DAPK3, IFNGR1, ALDH4A1, ATF5, TAL2, PTEN, MIDN, NRAP, B4GALT1, ME2, CNN2, PRR15L, CYP27A1, FSCN1, GPA33

Column: mmc1.docx-22-ATP2B2
Caption: Multimedia component 1
Genes (46): MYOZ2, CTSF, KDM2B, S100Z, RCVRN, KDM6B, DESI1, ST6GAL2, TMEM183A, AMOTL2, PIK3R3, TCF3, ITPKC, TYR, NR1D1, MYO1B, ABCC4, IDO2, NR2F2, LMBRD1, MFAP2, MYT1, GDA, TSPAN7, GABRB3, PKP3, HSPA1L, ABCB8, SLC7A13, LARS1, CPT1A, PNPLA6, SYN1, CHRNE, ANXA11, PRKAB1, P4HA2, POU5F1B, SYNPO2, PSPC1, BMS1, SPRY4, POU4F2, TSPAN33, DBP, SNX5

Column: mmc1.docx-23-SGCB
Caption: Multimedia component 1
Genes (52): CBX8, KDM2A, ARHGEF15, MT-ND4, PHF2, PROX1, SDF4, APOA4, KMO, LARP1B, HHIP, DPYSL4, CAVIN1, MIPEP, TMPRSS4, SRL, PPM1N, GBGT1, KRT18, PPP3CA, GPAT4, PRAF2, GADD45A, CPLX1, ATXN7L3, LCT, PTPRN2, SCN1B, MAPK3, SOX2, ANGPTL3, ACOD1, SLC29A1, LIPG, PLA2G6, LAMC1, CAMK2D, GRIN1, ZYX, CELF3, OSBPL2, ZNF865, PRPH2, SST, SYNCRIP, PRKAA1, HCLS1, TAF6L, SQSTM1, ERRFI1, SEZ6L2, CIART

Column: mmc1.docx-24-AHNAK2
Caption: Multimedia component 1
Genes (46): GLUL, UBE2C, PPP6R2, SFRP1, DIMT1, RAB7A, DESI1, RGMB, CRY2, SEPTIN3, ANKRD1, CYP27A1, IDH3G, MIMS1, GRK3, TNPO2, PPM1K, CYP3A43, SH3GL1, ATP13A4, PGM2, PHRF1, OXR1, GMPR, ADD2, TENT5B, PCF11, LRP12, ABCB6, CASKIN1, MYZAP, RAB14, CD34, CTHRC1, COL11A1, GNA13, AHCYL1, SOX10, RECK, COBLL1, JPH1, NCK1, TMEM263, MBNL2, GK3, PNP

Column: mmc1.docx-25-EZR
Caption: Multimedia component 1
Genes (51): ITGB4, CHKA, DSC3, CABP5, NAA60, BMP3, ZNF668, PRKCD, ZNF185, TNNT2, MN1, C5orf24, SPOCK2, TSG101, NPNT, SRSF1, DSG2, SLC39A13, MEP1B, PTN, POU3F1, SV2B, SPHK2, AKAP12, BET1, GPT2, SSBP4, USP21, SLC38A5, PERP, PTBP1, TP53INP1, ATP1B1, TAOK3, CD99, MUC5B, SLC25A10, SMURF2, FUBP3, CD86, SLC28A1, ADD3, DACH1, ARIH1, KCNJ11, SKI, CDS2, FAM169A, PRSS33, SLC2A2, TACC1

Column: mmc1.docx-26-CDCA4
Caption: Multimedia component 1
Genes (52): DNM1, RAB9A, HPRT1, COL4A4, GNAL, STXBP1, LOXL2, MYORG, HLA-A, FOXO3, SAMD4A, DNAJC5, EGR1, MSMO1, CD34, PDC, CXCL9, PALM, ACTN2, EFNA1, PER1, BAIAP2, RBPMS2, MYC, PRP4K, CLPX, GAS1, CYP2J2, DAGLA, CTSS, GPRC5B, FNDC1, TMEM33, CD180, YTHDC1, HGS, FST, RPS8, AQP9, MICU3, NCALD, GGH, RBP5, VTI1A, ENC1, RBM15, SH3BP5L, NANOS1, HEBP2, SNX8, LRTM2, MATN3

Column: mmc1.docx-27-HBS1L
Caption: Multimedia component 1
Genes (54): STAT3, POU3F2, SIK1, KERA, PFKFB4, SEC31A, DHRS3, ADD1, SLC4A4, SYT11, SCN1B, RANBP10, FOS, KDM6B, ADNP2, MMP14, PLP2, HSPA2, CLIP3, RNF141, SLC34A2, OPN1MW2, UHRF1, CPLX3, CPLX4, GPCPD1, FRMD8, MYLK4, HSF2, CCDC85B, NID1, CACNG1, TIMP2, RCVRN, GCH1, CDKN1A, GUCA1C, PPP3CC, PLEC, RELL1, DEPP1, FAM219A, KEAP1, ITGA6, SH3GL2, FGFBP1, SNRK, DSP, BAG3, NRBP2, RXRB, CADM1, NT5C2, PTGS2

Column: mmc1.docx-28-FOXG1
Caption: Multimedia component 1
Genes (50): PPP2CB, TOMM70, KLF15, RAPSN, CALY, ZNF76, DBP, NOVA1, PTTG1, NAGK, SCD, ATF3, TSPAN14, KLC1, A1CF, RHCG, ITGB1, SHOX, CFP, C7, GPM6A, ISG15, ACACB, ZFP36L1, HSPA1L, NOCT, AHNAK, BAG2, SYNGR3, TRIM32, ATF5, CDK5R1, UNC119, UPP2, CLOCK, GPD1L, LONRF2, GRIA2, NR4A1, EVPL, RAB8B, SCARB2, BARHL1, COL4A2, GDF10, PDK2, CYP24A1, PPP1R27, RFPL4B, LYPD8

Column: mmc1.docx-29-IGFBP1
Caption: Multimedia component 1
Genes (53): SYNM, MPZL1, PRKCB, GPM6B, ARMC1, SSX2IP, PINK1, SLC25A25, GLRA3, PNP, ISCA1, MMP20, C6orf89, XPR1, TMEM161A, CERT1, SFRP2, MARCKS, NPPA, ITGB1, ERAL1, CHRD, SPTBN2, PPBP, PHF8, UBE2QL1, SOCS1, EPGN, CDC50A, SP8, SOX9, DNAAF9, CALB2, ITGAV, PCDHA8, SEPTIN11, LPIN1, SYP, TET3, NR1D2, MYOM1, PFKFB3, HLF, NUDT4, DDIT4, LDLR, ATP6V0A1, ZNF648, PPP3CC, GUK1, NECTIN1, MYH6, TPD52

Column: mmc1.docx-30-RPS6KA1
Caption: Multimedia component 1
Genes (53): CIPC, DGAT2, CREM, SLC2A1, ARL4C, OAT, PCSK2, PRNP, SPTBN1, FKBP5, SUN1, ING5, FITM1, UGP2, LEPROT, FBXO32, DERA, URGCP-MRPS24, VSNL1, SCARB2, ZNF729, SYNGR1, AVPI1, NFIL3, GRHL1, TMUB2, ZC3H7B, SERPINE1, MMP9, GLS2, TIMP2, RTN1, IGFBP1, TPMT, NR1D1, RAC1, CHP1, ADSS2, PAQR6, PACSIN1, TCAP, HSPA1L, PNP, MS4A6A, NAMPT, PTX3, GRINA, PITPNA, PPP2R5D, STK35, PCBP3, CEACAM20, PANK1

Column: mmc1.docx-31-LIMD2
Caption: Multimedia component 1
Genes (42): FAM13A, MYF6, SLC25A1, PMAIP1, DAGLB, RAB11FIP4, BRCC3, RGS3, CA2, NDFIP1, ITLN1, ACOX3, SLC2A1, SLC6A11, CYP2C8, THY1, MAT2A, CA5B, FBXO28, TRARG1, CMC1, MYH4, IRS2, CDS1, KLF9, KLHL40, CXCL12, TEF, HMGA2, RPP40, SOCS3, NAPB, PRODH, MAPT, MGST2, PPP3R1, NPTXR, CYP2J2, C18orf21, AP1M1, CSRNP1, ALDH3A1
